Paper: PMC10567910
Gene lists read by software from the paper's tables and supplementary files (Rummagene). Names were converted to human gene symbols, whatever the organism studied; row order is not kept.

Column: 41467_2023_41877_MOESM7_ESM.xlsx-Fig_5g-Unnamed_1; 41467_2023_41877_MOESM7_ESM.xlsx-Fig_S9b-Unnamed_2
Caption: Source Data
Genes (13): PRSS50 MAGEC1 SAGE1 MAGEC2 ACRBP SPA17 SYCP1 BRDT DDX43 PAGE5 ADAM2 CAGE1 LIPI

Column: 41467_2023_41877_MOESM7_ESM.xlsx-Fig_S7b-Unnamed_1
Caption: Source Data
Genes (7): BRDT ADAM2 MAGEC1 CAGE1 ACRBP DDX43 LIPI
